Gene lists read by software from the paper's tables and supplementary files (Rummagene). Names were converted to human gene symbols, whatever the organism studied; row order is not kept.

Genes (99): ABCA13, ADGRG7, ALAS2, BHLHE41, BPI, C14orf132, CA1, CAMP, CEACAM6, CEACAM8, CELA1, CMPK2, CNTNAP2, CRISP3, CTSE, DDX3Y, DEFA3, DEFA4, DERL3, DKK3, EIF1AY, EPSTI1, FBXO36, FOXM1, G0S2, GBP7, GFPT2, GLDC, GSTT1, HBG1, HEPACAM2, IFI27, IFI44, IFI44L, IFI6, IFIT1, IFIT2, IFIT3, IFITM3, IGLL5, ISG15, JCHAIN, KCNN3, KDM5D, KIR3DL1, KLRC1, LCN2, LTF, LY6E, MDGA1, MMP8, MX1, MZB1, NECTIN2, NEK8, NKX3-1, NRCAM, NSG1, OAS1, OAS3, OLFM4, PI3, PLSCR1, PNMA8A, PRSS33, RAP1GAP, RIMBP2, RNF182, RPL9, RPS4Y1, RRM2, RSAD2, S100B, SDC1, SELENBP1, SERPING1, SGIP1, SHCBP1, SIGLEC1, SLC12A1, SLC14A1, SLC1A7, SLC4A1, SLC5A9, STOX1, TIAM2, TM4SF19, TNFRSF17, TUBB2A, TXNDC5, UBE2C, USP9Y, UTY, XAF1, XK, ZBTB32, ZC3HAV1L, ZNF584, ZNF860
Column: 12920_2020_825_MOESM1_ESM.xlsx-S1-Gene_symbol
Caption: A total number of **1**  Additional file 1. Differently expressed genes with FDR<0.05 in Osteogenesis Imperfecta patients compared to healthy controls

Genes (33): ADGRG7, ALAS2, CEACAM6, CELA1, DEFA3, DKK3, G0S2, GBP7, GFPT2, GLDC, IFI27, IFI44L, IFITM3, JCHAIN, KCNN3, LTF, MDGA1, MMP8, NEK8, OLFM4, PNMA8A, RAP1GAP, RIMBP2, RNF182, RSAD2, SDC1, SHCBP1, SLC1A7, STOX1, TM4SF19, UBE2C, ZBTB32, ZC3HAV1L
Column: 12920_2020_Article_825.nxml--Gene_symbol
Caption: genes which had logFC > 1.5 or < −1.5 were considered significant DEGs (Table **2**)  Fifteen differently expressed genes in whole blood of OI patientsIFI27MTRNR2L1RAP1GAPADGRG7RSAD2IFI44LLTFJCHAINALAS2IFITM3RNF182MMP8DEFA3DEFA1B_dup3DEFA1_dup3OLFM4BCORP1RIMBP2PNMA8ACELA1SHCBP1ZC3HAV1LUBE2CNEK8SDC1CEACAM6TCL6ZBTB32GBP7STOX1KCNN3TM4SF19DKK3GLDCLOC400931GFPT2MDGA1G0S2SLC1A7

Paper: PMC7684725
